Paper: PMC11764604
Gene lists read by software from the paper's tables and supplementary files (Rummagene). Names were converted to human gene symbols, whatever the organism studied; row order is not kept.

Column: ijms-26-00487.nxml-Table_2-p-Value
Genes (16): STAT1, MPIG6B, CD79B, IFI30, STMP1, SRXN1, CD74, MAPK14, CD163, RAB27A, SLC11A1, CFD, CD79A, PF4, LAMTOR5, GRAP2

Column: ijms-26-00487.nxml-Table_3-p-Value
Genes (26): MTURN, IL32, CD9, TRAF3IP3, MAPK14, RAB27A, CD247, PF4, LAMTOR5, CCL4, NFKBID, IL2RB, TUBB, MPIG6B, CD83, TXNDC5, PPBP, GRAP2, JCHAIN, EGLN3, NFKBIE, SRXN1, STMP1, TARP, GIMAP4, TCF7
